Paper: PMC8250337
Source: Rummagene, which extracts columns of genes from supplementary tables. Genes are given as human symbols even where the study used another organism, and not in the table's order.

Column: FSB2-35-e21384-s007.xlsx-TS4-Unnamed_1
Genes (19): RBP5 A3GALT2 CRABP2 ORM2 RBP7 FABP7 RBP1 LCN9 GLT6D1 LCN12 LCN6 LCN8 RBP2 ORM1 LCNL1 LCN1 OBP2A GBGT1 PMP2

Column: FSB2-35-e21384-s007.xlsx-TS4-Unnamed_2
Genes (19): LCN12 GLT6D1 LCN9 RBP2 ABO LCN8 GBGT1 RBP1 LCNL1 LCN6 LCN1 OBP2B PMP2 RBP5 OBP2A ORM1 ORM2 CRABP2 RBP7

Column: FSB2-35-e21384-s009.xlsx-TS3-Unnamed_1
Genes (27): SLC46A3 SLC12A6 ISYNA1 GSTA3 TREH ZDHHC3 FRK AKAP19 ANXA13 AAMP DHDH SLC10A2 AGT ACE LRRC75A CALM1 ETNK2 GHRL TSPAN8 DPEP1 CDHR2 CLTRN LACTB2 CRYBA2 GK CAT OR2H2

Column: FSB2-35-e21384-s009.xlsx-TS3-Unnamed_2
Genes (23): AAMP AKAP19 LACTB2 AGT ACE2 CLTRN TREH DPEP1 ANXA13 GSTA3 SLC12A6 SLC46A3 SLC10A2 CDHR2 FRK ETNK2 LRRC75A TSPAN8 CAT GHRL GK ISYNA1 ACE

Column: FSB2-35-e21384-s006.xlsx-TS2-Unnamed_1
Genes (20): SOD3 ELF3 PSMA1 SOD2 CLSTN2 DECR1 ACE2 ACAA1 FOXO3 PEX5 PTPN11 NTMT1 CLSTN1 MECP2 HSD17B4 EHHADH SOD1 STIM1 TYSND1 FRZB

Column: FSB2-35-e21384-s006.xlsx-TS2-Unnamed_2
Genes (15): PSMA1 EHF SOD2 MECP2 CLSTN2 ELF3 SOD3 CAT HSD17B4 FOXO3 PEX5 DECR1 EHHADH STIM1 SOD1
